Source: Rummagene, which extracts columns of genes from supplementary tables. Genes are given as human symbols even where the study used another organism, and not in the table's order.

Genes (444): ABCA2, ABCD1, ABITRAM, ABR, ACOD1, ACOT11, ACOT13, ACP5, ACTC1, ACVR2B, ADCY4, ADTRP, AGFG1, AGO4, AGTR2, AHCTF1, AIF1, AIMP2, ALOX15B, ANG, ANGPTL3, ANKRD1, ANO6, AOC3, APOB, APOBEC3F, APOC1, APOE, AREL1, ARF4, ARHGAP21, ARL6IP1, ATP13A2, ATP5ME, ATP5PB, ATP6V1A, ATP6V1D, AXIN2, AZU1, B2M, B3GALT1, BCAT1, BCL3, BHLHA15, BMP4, BMP6, BNIP3, BPIFA1, BRD4, C1QBP, C1QTNF12, C4BPA, C4BPB, C5, CACNA1S, CACNA2D1, CACNA2D4, CACNG7, CAMK1, CAPZA2, CASQ2, CAV3, CCDC88B, CCL3, CCNB1, CD86, CDC50B, CDC7, CDK5R2, CDK5RAP2, CELF4, CHIA, CHRNA9, CIRBP, CLASP1, CLIC4, CNOT3, CPLX4, CSDC2, CTNNBIP1, CUL3, CXCL10, CXCL17, CXCL8, CYTH1, DACT1, DAG1, DAPK3, DAXX, DBNL, DDX25, DHRS7B, DKK1, DLAT, DMRTC2, DNASE2, DUOX1, DUSP2, DVL3, EEF2K, EFNA1, EGR2, EGR3, ELANE, ELF2, ELOVL6, EMD, ENSA, ENY2, EP300, EPHA7, EPHB1, ERBB3, ERCC1, ESR1, EXOSC4, EYA4, EZH2, EZR, FADD, FADS3, FANCI, FBXO21, FBXW5, FBXW7, FGA, FGF2, FGF20, FGF9, FGFR1, FGR, FLRT2, FNTA, FOXS1, FTH1, FUOM, FUZ, FYN, GAS6, GATA3, GATC, GCLC, GCLM, GDF15, GDF5, GGT1, GLI3, GNAI1, GNRHR, GPC4, GPI, GPM6A, GPR183, GREM2, GRIN1, GRIN2B, GRN, GSN, GSTM2, GTPBP4, H1-10, H2AC25, H2AP, H3C6, HAND2, HDAC1, HDAC4, HEY1, HEYL, HHEX, HIF1A, HSP90AA1, HSP90AB1, ID1, IFI16, IFNA2, IGFBP2, IGHMBP2, IL13, IL19, IL2, IL4, IL6ST, INHBC, INPP5K, INSM1, INTU, IRX3, ISYNA1, ITGA5, ITGA6, ITGA8, IVL, JAK1, JRK, KCNK13, KCNK18, KCTD3, KIF5A, KIT, KITLG, KLF4, KLHL20, KRAS, LCA5, LCE3C, LDLR, LEP, LGALS3, LMAN1, LRP8, LRRC26, LUC7L3, LY86, LYN, MACROH2A1, MAP2K1, MAP2K2, MAP6, MAPK3, MAPK6, MAPRE3, MAPT, MATN2, MCIDAS, MCM2, MEN1, METTL8, MGST1, MICALL1, MINPP1, MMP28, MRPL20, MT3, MTM1, MTNR1B, MTOR, MTRFR, MTTP, MUL1, MYH13, MYH6, MYLIP, MYO3A, MYO7A, MYO9A, NCKIPSD, NCOA3, NEDD8, NEK1, NIM1K, NOS2, NPAS1, NPPB, NR4A1, NRP1, NTF3, NTRK1, NUP188, OAZ3, OPRK1, OR10G3, OR5B12, OR5B2, OR6V1, OR7G2, OR8G5, OR9I1, P2RX7, P2RY4, PAX5, PCDH12, PCNT, PDCD4, PDE4D, PDGFA, PDGFB, PDILT, PDP2, PDPK1, PEAK1, PFKL, PGR, PHB1, PIAS1, PICALM, PID1, PIN1, PITX3, PLD1, PLSCR1, PLSCR4, PMEPA1, PMP22, PNPT1, POLE2, POLRMT, POMC, PPARA, PPL, PPM1F, PPP1R16B, PRKACA, PRKAR2A, PRKCA, PRKCQ, PRKD1, PRKX, PRL, PROS1, PRSS3, PSMB1, PSMB6, PSMD10, PSME4, PSMF1, PTH, PTP4A2, PTPN11, PTPRJ, PZP, RAB11FIP5, RAB1B, RAC2, RAD23B, RAD51, RAPGEF1, RAPGEF2, RARA, RASA1, RB1, RBBP4, RBMY1B, RDX, RELN, REN, RHOC, RIPK1, RIPK2, RNF10, RNF138, RNF148, RNF186, ROCK2, RORC, RPS18, RPS19, RREB1, SAMM50, SCARB2, SCFD1, SCX, SDR42E1, SEC61A1, SEMA3B, SEMG1, SENP1, SERPINB2, SERPINF2, SFN, SFRP1, SGTA, SHANK1, SHH, SHTN1, SIGLEC15, SIRT2, SLC10A3, SLC10A6, SLC11A2, SLC25A14, SLC41A1, SMAD4, SMAD7, SMO, SNAI1, SNCG, SNRPF, SOCS1, SOX13, SOX17, SOX9, SPAG4, SPANXA1, SPATA13, SPTLC2, SRPK2, SRSF6, STAP1, STAT5B, STX12, STX1A, SULT2A1, SUMO1, SYNJ1, TARBP2, TBCD, TESPA1, TFE3, TGFB1, TGFB3, TGFBR2, TH, THRB, TLR3, TMBIM6, TMOD1, TMSB4X, TNFRSF14, TNFRSF9, TOMM22, TP53INP1, TPO, TPR, TRAF4, TRIB2, TRPA1, TRPV2, TSPO, TSSK1B, TULP3, UGT1A9, UNG, USP17L2, USP46, USP9X, UTP3, VASH1, VCP, VPS11, VWC2L, WAS, WDR18, WNT1, WNT3A, WNT5B, WSB1, WT1, WWOX, XRCC1, YOD1, ZC3H12A, ZMAT5, ZNF345
Column: bt-30-1-98-supple2.xlsx-GO_BP-Unnamed_307

Genes (435): AARS2, ABCA2, ABCB4, ABCD2, ABL1, ADAMTS9, ADGRG1, ADIPOR2, ADNP, AGO2, AHSG, AKAP5, ALKAL2, ANAPC2, ANGPT1, ANLN, AP2B1, APP, APPL1, ARHGAP28, ARID4B, ARMC9, ASPM, ATF6, ATG5, ATOX1, ATP10A, ATP2A2, ATP5MC1, ATP5MC3, ATP5PF, ATP6V1G1, ATP7A, BAAT, BAIAP3, BDH2, BIN2, BLZF1, BMP10, BMP7, BMPER, BYSL, C4BPB, CACNA2D1, CACNB2, CALHM1, CAPN1, CAPN3, CAPZB, CASK, CAV1, CBL, CBLL1, CBX6, CCL19, CCN1, CCND1, CCND3, CCSER2, CD40LG, CD81, CDC27, CDC42SE1, CDK12, CELA1, CEP164, CFI, CFLAR, CHMP1A, CHMP7, CLEC4D, CLOCK, CORO1C, COX8C, CPLX3, CPNE5, CRADD, CTNNBL1, CXCL14, CXCR2, CYP7B1, CYTL1, DAP, DCXR, DHRS7C, DLD, DNM2, DNM3, DOK5, DPF2, DPM1, DUSP22, DUSP3, DYRK1A, ECE1, ECT2, EEF1B2, EEF2K, EFNA5, EGR3, EIF2AK2, EIF2B5, EIF4E, ELF3, ELK1, EMC10, EOMES, EPAS1, EPHA8, EPHB2, ERBB4, ERCC3, EREG, ESRRA, EXD1, EXD2, EXOSC7, F2, FABP4, FBXL3, FER, FGB, FGF10, FGF23, FGFR3, FKBP1B, FLRT1, FLT1, FN1, FOXF2, FOXO4, FZD4, FZD9, FZR1, GATA3, GATA4, GBX2, GCLC, GCLM, GCNT4, GGNBP2, GGT5, GIT1, GLA, GLP1R, GNPNAT1, GOLGA2, GOT1, GPD2, GPLD1, GPR52, GPRC5B, GRIN2A, GRIN2C, GRIPAP1, GSK3A, GSKIP, GSTM2, GSTO1, GTF2H1, H1-6, H3C11, HACD4, HAPLN2, HDAC2, HHIP, HIGD1A, HLA-DOA, HMGCR, HMGN3, HMX2, HOPX, HPGDS, HRK, HSD17B7, HSP90AB1, HSPA1A, HSPD1, ID2, IFI6, IFIT1, IFNB1, IFNL2, IL13RA2, IL17A, IL36B, IL36G, IL4R, IL7, INS, ITGA1, ITGAV, JAG2, JAK2, JPH4, KCNK12, KCNN4, KDM4C, KIF13B, KIF18A, KIF5B, KIF5C, KLHL3, KRT1, KRT8, LAMTOR2, LBP, LCK, LGALS1, LGALS9, LIPF, LMNA, LRP2, MACF1, MAG, MAGED1, MAP2K1, MAP2K2, MAP2K7, MAPK1, MAPT, MARK1, MATN3, MBNL1, MCOLN3, MECP2, MET, METRN, METTL21C, MIEF1, MIF, MLH1, MTAP, MTOR, MUC19, MUC20, MUL1, MUSTN1, MYC, MYH10, MYH7, MYOF, NCKIPSD, NDRG4, NECTIN3, NEK2, NF2, NHERF1, NHLRC3, NKX2-1, NOCT, NOS3, NOTCH1, NPC1, NR1D1, NR3C1, NR4A3, NSD2, NTRK1, NTRK3, NUBP1, OPN1MW2, OR10G2, OR10G8, OR2A12, OR56A5, OR5AN1, OR5B12, OR7G3, OR9Q1, P2RX4, P2RY6, PACSIN1, PAK1, PANX2, PARL, PAX6, PDCD1LG2, PDE4B, PDE6A, PDGFB, PDGFC, PDGFRA, PDPK1, PDX1, PEBP1, PF4, PGM3, PLAG1, PLD2, PLK1, POLN, PPARA, PPARG, PPM1F, PPP3CB, PRDM16, PRKAR2B, PRKCA, PRKCZ, PRKD1, PRKD2, PROX1, PRRX1, PRTG, PSEN1, PSMB2, PSMB7, PSMC1, PSMD11, PSMD6, PSMD9, PTN, PTPN22, PTPRS, PUM1, PVR, PYCARD, QDPR, RAB38, RAC3, RACGAP1, RAD54B, RAF1, RAG1, RASA2, RASSF2, RBMS3, RBMY1J, REXO4, RFPL1, RIOK3, RIPK2, RNF146, RPS19, RPS20, RPS3, RPS6KA4, RPS6KB1, RSPH4A, RSPH9, SART1, SCG5, SCGB1A1, SCN5A, SEMG2, SERPINE2, SETD2, SGSM3, SGTB, SIRT4, SLC10A5, SLC17A7, SLC24A3, SLC29A1, SLC30A8, SLC39A4, SLC40A1, SLC7A7, SLCO1C1, SLK, SMTN, SMURF2, SNRPG, SNX31, SOD3, SOX11, SOX2, SP100, SPACA5, SPARC, SPAST, SPATA2, SPINK9, SSH1, SSH3, STRN3, STX2, STX4, SUZ12, SYNGAP1, SYT10, SYT11, TBC1D21, TBPL1, TEK, TENT4B, TERT, TFRC, TGFBR1, TGFBR2, THBS1, THOC5, THY1, TICAM2, TICRR, TIMM22, TLR2, TMEM59, TMPRSS13, TMSB4X, TNF, TNFRSF10B, TNFSF11, TNFSF9, TNKS, TRA2B, TRAF2, TRIM21, TRIM27, TRIM32, TRMT61A, TRPC4AP, TRPV4, TSSK6, TUB, TWIST1, TYMS, UGT1A4, USP9Y, VAMP2, VAV1, VCAM1, VCL, VCPKMT, VIP, VPS18, VPS37C, WDPCP, WIPI1, WNT9A, XBP1, XDH, XRCC3, YTHDF3
Column: bt-30-1-98-supple2.xlsx-GO_BP-Unnamed_308

Genes (425): ACAT1, ADIPOQ, AGO1, AKAP6, AKT1, ALKAL2, ANAPC4, ANGPT2, ANGPTL3, ANO6, ANXA1, AOC1, AP1B1, APLNR, APOC2, ARHGDIA, ARHGEF2, ASCL2, ATG2B, ATL1, ATP1A1, ATP2B4, ATP6V1B1, ATP6V1H, ATP7B, ATP8B2, ATRX, AXIN1, B2M, BAD, BAG3, BANF1, BCAR1, BCAT2, BCL11B, BDKRB2, BECN1, BID, BMPR1A, BMPR1B, BNIP3L, BPTF, BRINP1, BRIP1, C2CD5, C5, C9orf78, CAB39, CACNB2, CACNB3, CAD, CALU, CAMSAP3, CAPNS1, CAPZA1, CARD10, CASP2, CATSPER3, CAV3, CBARP, CBLB, CBLC, CBX5, CCDC39, CCDC62, CD47, CDC34, CDC42SE1, CDK5R1, CEACAM1, CFAP43, CHD7, CHRNA10, CHRNA6, CLOCK, CNOT1, COG4, COLQ, CPEB4, CRACR2A, CRBN, CRTC2, CT45A2, CUX2, CXCL9, CYP4F2, CYTL1, DAPK1, DBNL, DCDC2, DHX36, DIS3L, DLG1, DLL1, DMTN, DNAH1, DNAI2, DNAJA3, DNAJC3, DNMT1, DPM2, DUSP4, DYNAP, ECM1, EDA, EEF1D, EGF, EID2, EIF2S3, EIF4G1, ELANE, ELF4, EPHB3, EPO, EPS8L3, ERCC5, EREG, ESPL1, ETS1, FABP7, FADD, FAM3B, FBXL19, FERMT1, FES, FGF10, FGF11, FGFR1, FGFR2, FOXA2, FOXD1, FOXO3, FRZB, FTL, FXYD5, FZD1, FZD7, G6PD, GADD45GIP1, GALR1, GAS6, GATA3, GATA4, GGPS1, GHSR, GLDC, GLG1, GOT2, GPC3, GPR21, GPR55, GRIK2, GRIN2B, GRIN2D, GSDME, GSK3B, GSN, GTF2H2, GZMB, H2AX, H2BC11, H3C8, HAP1, HLA-E, HNRNPU, HPSE2, HSPA1B, HTRA2, HUS1, IFNL3, IHH, IKBKE, IL10, IL18, IL2, IL37, IL5, IL9, ING2, INO80, INSR, INTS2, IREB2, IRF2, IRF2BP1, IRGM, ITGA2, ITGB3, ITPR1, JPH1, JUN, KARS1, KAT2A, KCNG2, KCNS3, KCNV2, KCTD13, KCTD21, KIF20B, KIF24, KIT, KLF5, LALBA, LAMTOR3, LCN1, LDLR, LGALS3, LGMN, LGR4, LIPK, LOXL4, LPL, LRP1, LRP4, LRRTM1, LXN, MAP1B, MAP2K3, MAP2K6, MAP3K14, MAPK15, MAPK3, MAPRE1, MARK1, MBD2, MBIP, MBL2, MCCC1, MCF2, MDFIC, MECP2, MEN1, METTL3, MIF, MMP2, MORC3, MRPL15, MT-ATP6, MTCH1, MYL2, MYMK, MYO5A, NBL1, NCAPH2, NCK2, NDNF, NDUFB11, NECTIN2, NEFH, NEIL3, NFATC4, NGF, NIBAN2, NIPBL, NMT2, NOX4, NPAP1, NPEPPS, NPHP1, NPPC, NPS, NR2E1, NR2F2, NUCB1, NUP107, NUSAP1, OBSL1, OR10G9, OR10H2, OR2A1, OR4D10, OR5AN1, OR5T1, OR7A10, OR9Q2, P2RY6, PABPN1, PBLD, PBX1, PDE1B, PDGFD, PDGFRA, PDGFRB, PELO, PFKFB1, PGAM2, PHACTR1, PHACTR2, PHB1, PIGA, PIGR, PIK3R1, PIK3R2, PINK1, PITPNM1, PKD1L3, PLA2G3, PLXNA1, PLXNB1, PON1, POR, PPAT, PPP1CA, PPP1R3B, PRDM14, PRKAG2, PRKCA, PRKCQ, PRNP, PROM1, PSMB3, PSMB8, PSMC2, PSMD6, PTEN, PTGS2, PVR, PYCARD, PYGO2, RAB11FIP5, RAB14, RAB4B, RAB7B, RAF1, RAG1, RASGRF1, RASSF2, RBM4, REG1A, REG3A, RELN, RHOA, RHOH, RIOK2, RIOK3, RIPK2, RNF4, ROCK2, ROR2, RPA2, RPS20, RPS21, SATB1, SCEL, SCN3B, SEMA4G, SEMA6D, SERPINE2, SETD6, SETDB2, SFN, SFTPD, SHH, SIN3A, SIRT1, SIRT2, SKAP1, SLC13A4, SLC17A7, SLC7A10, SLC7A6, SNRPN, SOX15, SOX8, SOX9, SPIDR, SPINK2, SPOCK2, SPRED2, SPTBN2, SRI, SRRT, STAT1, STXBP1, SULF1, SUV39H2, TAOK3, TBC1D1, TBL1X, TEX15, TFAP4, TGFB1, THEM5, THY1, TIAM1, TIPE2, TMEM176A, TMOD1, TNFAIP1, TNFAIP3, TNFRSF10A, TNFSF14, TNRC6A, TP63, TPM1, TPX2, TRAF6, TRIM27, TRIM32, TRPC1, TUBB, TULP1, UBE2B, UBE2S, UBR1, UGT1A1, UGT1A4, UNC13D, USP27X, VASH1, VCP, VEGFA, VPS4B, WAS, WNT1, WNT5A, XK, XKR7, XRCC5, YWHAE, ZBTB20, ZBTB7A, ZDHHC4, ZMIZ1, ZP3
Column: bt-30-1-98-supple2.xlsx-GO_BP-Unnamed_309

Genes (434): ABCA2, ABR, ACSL4, ACTN1, AFP, AK3, AKT1, AKT2, ALDH1A2, ALDOA, ALK, AMPD3, ANGEL2, ANGPTL3, ANO7, ANXA1, ANXA2, AP2B1, APOBEC1, APOC2, APOC3, ARHGAP44, ARHGEF18, ARID2, ARNT, ASF1A, ATF4, ATG5, ATP10D, ATP1A2, ATP5MC2, ATP6V1G1, AVP, AXIN2, BAD, BAG3, BAIAP2L2, BATF3, BBS2, BCKDHA, BIRC5, BRAT1, BRD4, BTRC, C5AR1, CAPN2, CAPZA2, CARD18, CASP3, CBFA2T3, CBS, CBX7, CCAR2, CCL2, CCNT1, CCT6A, CD1D, CD274, CD47, CDK1, CEACAM1, CELA1, CELF4, CELSR1, CELSR3, CEP63, CHAMP1, CHP2, CHST15, CLASP2, COQ8A, CRLF3, CXCL17, CXCL9, CXCR4, DACT1, DBNL, DCLRE1C, DCTPP1, DDRGK1, DHRS7C, DHX33, DIAPH1, DLGAP5, DLL1, DNAAF4, DNAJC5, DNMT3A, DNMT3L, DUOX2, DUSP5, ECT2, EEF1G, EHMT1, ELAVL1, ELF5, ENSA, EPHA1, EPHB4, EPOR, EPPK1, ERBB2, EVI2B, EYA4, F2RL3, FADD, FAM3A, FASLG, FBP1, FBXO33, FCSK, FERRY3, FEZF1, FGA, FGF12, FGF13, FGF20, FGFR3, FGFR4, FMR1, FOXL2, FUCA1, FZD5, GAN, GATA4, GATA6, GDE1, GDF2, GHRL, GLE1, GLI1, GLUD1, GNA12, GNAT3, GNG2, GOPC, GORASP2, GOSR1, GPER1, GPI, GPR183, GPR21, GPSM2, GRIN2C, GTF2H2, GTF2H3, GTF2I, GUCA1C, H1-1, H2AZ1, H3C12, HAND2, HCK, HEYL, HIF1A, HLA-G, HMSD, HNRNPU, HORMAD1, HOXA3, HTR2A, HTR3C, HYAL2, ICAM2, IFNG, IFNL1, IFT25, IFT54, IGBP1, IGL, IL10, IL12A, IL1B, IL1R2, IL36A, IL36R, IL6, ILF2, ILK, INHBE, INO80, IRAK1, IRF3, ITGAV, ITGB1, ITPR2, IZUMO1, JAK2, JUP, KANK4, KAT6B, KCNE5, KCTD6, KGD4, KIF5B, KIFC1, KLK6, KNL1, KRAS, KYNU, L3MBTL2, LAMB2, LBP, LEP, LEPROT, LGALS12, LGALS9, LGI3, LGMN, LIN28A, LIPN, LPIN2, LRP4, LRRC14, LTB4R2, MAP2, MAP2K5, MAP3K14, MAPK1, MAPRE3, MCF2, MCOLN2, MCTP2, MDM2, MEF2A, MEF2C, METTL3, MIOS, MIS18A, MKI67, MLN, MME, MMP3, MOXD1, MRM1, MRPS18A, MT-ATP8, MUL1, MYL3, MYO18A, MYO18B, NCAM1, NDUFA12, NECTIN2, NEFL, NEUROD1, NINL, NIPAL4, NKX3-1, NLE1, NLRP1, NLRX1, NOP53, NPC1, NPR1, NPS, NPTX2, NR4A2, NR5A2, NSD2, NSFL1C, NT5C2, NTF3, OCRL, OGG1, OPN4, OR10S1, OR1S2, OR4D10, OR4D9, P2RY10, PAF1, PAK1, PANK2, PBX2, PDE4D, PDE5A, PDGFRB, PDZRN4, PEX11B, PFKFB2, PGLYRP1, PGM3, PHEX, PHLDA2, PHOX2B, PIGC, PIK3CA, PIN1, PKD2, PLAGL2, PLCL2, PLPP6, PLRG1, PLXNA2, PODXL, PRAMEF4, PRKAA1, PRKACA, PRKCE, PRKG1, PRLR, PRNP, PRPF19, PSMB4, PSMB9, PSMC3, PSMD10, PSMD12, PTGER4, PTPN1, PTPN22, PYCARD, RAB11A, RAB12, RAB24, RALA, RB1CC1, RBX1, RDX, REEP1, REG1B, RGS4, RHOB, RHOJ, RHOQ, RIC8A, RIMS1, RNF113A, RNF20, RNF5, RPA1, RPL24, RPS21, RPS23, RPUSD3, RSPO2, RTRAF, RXRA, S1PR1, SASS6, SCAP, SCARB1, SDK2, SEC61A2, SELENOK, SEMA3G, SEMA4A, SENP3, SET, SETD2, SFTPA2, SGIP1, SHH, SHOX2, SIX1, SLC13A2, SLC13A4, SLC2A1, SLIT3, SLMAP, SMO, SMURF1, SOCS5, SON, SOX11, SPIRE2, SPTA1, SPTBN5, SRC, SRCIN1, SRF, SRPX2, SRSF9, SS18L2, ST3GAL5, ST6GALNAC4, STAC2, STAP1, STAU1, STIM2, STKLD1, STXBP4, STYXL1, SYT8, SYTL4, TBC1D12, TEK, TET2, TFDP1, TGFB1, TGFBR2, TLR4, TMEM107, TMSB4X, TNF, TNFRSF19, TNFSF15, TNNT2, TNR, TOMM7, TP53, TRAF6, TRIM15, TRIP10, TRPC3, TSC1, TSR3, TUBB2B, UBAP1L, UBASH3B, UBE2E2, UBE2W, UGT1A1, USP17L2, USP33, VAMP7, VIM, WBP2, WDR18, WNT11, WNT4, WNT5A, WWTR1, XPNPEP1, XPO5, XRCC4, YPEL5, YTHDF3, YY1, ZNF207, ZNF385A, ZP3, ZRANB1
Column: bt-30-1-98-supple2.xlsx-GO_BP-Unnamed_310

Genes (428): ABL1, ACAA1, ACTN2, ADAM15, ADGRG3, ADNP, AGO1, AHCTF1, AKT2, ALKAL2, AMIGO3, ANGPTL3, ANPEP, ANXA2, APC, APOC3, APOE, AQP1, ARG2, ARHGAP35, ASAH1, ATP1A3, ATP2B1, ATP6V1B2, AURKA, AZGP1, BAAT, BAD, BCKDHB, BCL6, BCR, BGN, BLK, BMI1, BMPR2, BORCS8-MEF2B, BRD4, BRMS1, C1QA, C5AR2, CA2, CAB39, CACHD1, CAMKMT, CAND1, CAPZB, CARD10, CASP1, CCDC88B, CCL11, CCL2, CCL28, CCND1, CD36, CD3E, CD74, CDC6, CDK5R1, CDK5RAP1, CDKL5, CDON, CEACAM1, CEP70, CHD5, CHST11, CLCF1, CLDN1, CLTRN, CNOT9, COX7B2, CRTC2, CXCL1, CXCL10, CXCR1, CYP26B1, CYP4X1, DCLRE1B, DCTN1, DDX39B, DEFA1B, DENND1B, DKC1, DLG2, DLL1, DMRTC2, DMTN, DNAJC6, DNAJC9, DOCK1, DOCK10, DPH3, DRC9, DUSP6, ECM1, EDA, EEF2, EGFR, EIF3K, EIF4E, ELF1, ELF5, ENPP4, EPHA2, EPHA3, EPHB6, EPPIN, ERBB3, ERCC1, ERCC4, ERI3, ESR1, F2, FADD, FBXO21, FBXO31, FBXW2, FFAR3, FGB, FGF13, FGF20, FGF21, FGFR1, FGG, FHL2, FLCN, FMN1, FMN2, FUCA2, FYN, FZD1, FZR1, GABRA1, GAL3ST3, GAS6, GATA1, GATA6, GHRL, GK, GLB1, GLI2, GLUL, GNAI3, GOLPH3L, GPC5, GPER1, GPHRB, GPLD1, GPRASP3, GPRC5B, GPX8, GREM1, GRHL2, GRIN2D, GSKIP, GSTK1, GTF2H4, H3C10, HAMP, HAS1, HAS2, HBE1, HCLS1, HCN1, HDAC9, HEY2, HHIPL1, HIPK2, HLX, HOXC10, HSP90AA1, HSP90B1, HTR2B, HYAL2, ICAM3, IGLL1, IGSF10, IHO1, IL12A, IL12B, IL1RAP, IL6R, IMPDH1, IRAK2, IRF7, ISY1, ITIH6, ITK, ITPR1, ITPR3, JAK3, JPH2, KCNAB2, KCNT2, KIF20B, KIR2DL4, KLF10, KMT2A, KRT19, KRT9, KRTAP1-5, KRTAP24-1, L1CAM, LACRT, LAMA5, LCK, LCN2, LDLRAD4, LGALS3, LGALS9, LGI3, LHX8, LMX1A, LPAR1, LPAR3, LRPAP1, LRRC32, LRRC8D, LSS, LTBP1, LYG2, MACROH2A2, MAD1L1, MAP10, MAP2K6, MAP3K14, MAP4K4, MAPK3, MAPK7, MAPK8, MAPT, MAST1, MCAT, MDM2, MED1, MEF2C, MEIOC, MEIS1, METTL3, MICAL2, MPP1, MRPS10, MRRF, MT-CO2, MTOR, MYL4, MYO18A, NDN, NDNF, NEDD4L, NEK2, NIN, NKX6-1, NKX6-2, NLRC4, NLRP6, NODAL, NOX4, NPR2, NPY1R, NR1D1, NR1H4, NR2C1, NR4A3, NTRK1, NUBP1, NUP62, OR10K2, OR10V1, OR1J1, OR1S1, OR4D9, OR6T1, OR8B2, OTUD7A, PACSIN3, PARP6, PAX7, PDE12, PDPK1, PEA15, PELI1, PFKFB3, PIAS4, PID1, PIGF, PIK3CB, PIM1, PKD2, PLAUR, PLN, PLXNB1, PLXND1, PMPCB, PNPLA8, POMC, POR, POU3F4, PPAT, PPIL3, PPM1F, PPP4C, PRKAA2, PRKAG2, PRKCB, PRKG1, PRKN, PRSS3, PSEN1, PSMB10, PSMB5, PSMC4, PSMD13, PSRC1, PTEN, PTGIS, PTK2B, PUM1, RAB1B, RAB21, RAB25, RAB29, RAB44, RAB7A, RAC2, RALB, RELA, RENBP, RGS1, RIN2, RIPK1, RNASEH2B, RNF111, RPA2, RPL11, RPS23, RPS24, RSPO3, SAMD4A, SCARB2, SCARF1, SDE2, SEC16A, SEC22B, SEMA6D, SESN2, SETMAR, SFRP1, SGPL1, SGSM3, SH3BP5L, SIK2, SIN3A, SIRT2, SIX3, SLC16A6, SLC2A2, SLC2A4, SLC2A8, SLC4A10, SLC5A9, SLC7A14, SLIT2, SLURP2, SNW1, SNX12, SNX25, SNX9, SOX11, SP3, SPA17, SPAG9, SPTBN1, SRF, SRPK1, SSH1, STIL, STK26, SUFU, SULF2, SUMO2, SYF2, SYK, SYT3, SYT7, TBK1, TENT5C, TFDP2, TGFB1, TGFB2, TGFBR3, TMEM38A, TMEM97, TNFRSF11B, TNFRSF18, TNNC1, TNR, TOP2B, TP53INP1, TPM1, TRADD, TRAPPC1, TRIM21, TRIM46, TRMT5, TRPC6, TSC1, TSC2, TSEN15, TUBB8, TWIST1, TYRO3, UBQLN1, UGT1A3, ULBP3, USP7, VNN1, WEE2, WNT10B, WNT2, WNT3A, WNT5A, XAB2, ZEB2, ZNF205, ZNF438, ZP3, ZW10, ZYX
Column: bt-30-1-98-supple2.xlsx-GO_BP-Unnamed_311

Genes (431): ABCC1, ABCG1, ABL1, ACD, ADAM9, AIDA, AIF1, AKIRIN1, AKR1B10, ALKBH5, ANG, ANLN, ANOS1, AP5S1, APOA4, APOD, APP, AR, ARC, ARFGEF3, ARHGAP18, ARRB2, ASIC2, ASS1, ATAD5, ATP12A, ATP5MC3, ATP5ME, AVPR1A, B2M, B9D2, BAD, BBS4, BCL10, BCR, BDNF, BHLHE41, BMP2, BMP4, BUB3, C2CD5, C6, CAB39, CACTIN, CALB1, CALCA, CAMK1D, CASP3, CATSPER3, CCDC8, CCL24, CCL5, CCNT2, CD274, CD4, CD44, CDC20, CDC42EP4, CDC42SE2, CDH1, CDKL3, CELF4, CEP131, CHD7, CLASP1, CNOT6, CPAP, CPEB3, CTNNBIP1, CXCL2, CXCR2, CYB5R2, CYP26B1, DCTN1, DDB1, DLG1, DLL4, DLST, DMTN, DNAJA3, DNAJB12, DOK7, DPEP1, DUSP7, ECT2, EDEM1, EDN1, EFL1, EGR1, EIF2D, EIF4EBP1, EIF4ENIF1, ELF2, ELK1, ENDOG, EPHA4, EPO, ERBB4, ERCC6L2, EREG, ERN1, ESR1, EVL, EXOSC10, F2RL1, FAIM2, FBXO4, FBXW5, FERMT1, FGF14, FGF20, FGFR3, FGFR4, FGG, FGR, FIGNL1, FLNA, FOXF1, FSCN3, FUT7, FZD2, FZD5, FZD6, GABRA2, GBA1, GCM1, GDF2, GDF5, GDNF, GJC2, GJD2, GK2, GLI1, GLI3, GLO1, GNAI1, GNPAT, GOLGA2, GOLPH3, GOSR2, GPR171, GPR65, GPRASP3, GPRC5A, GRIK5, GRIN1, GRINA, GSX1, H1-1, H1-7, H2AC25, H2BC5, H3C2, HACL1, HAS2, HAUS6, HCFC1, HELT, HES7, HMGB1, HMX2, HORMAD1, HPGD, HRAS, HSPBP1, HTR3D, HTRA2, HTT, HYAL2, HYDIN, IFT20, IGBP1, IGSF10, IKBKB, IL10, IL12B, IL12RB1, IL1R2, IL1RN, IL33, IL36R, IL6ST, IMPDH2, INPP5D, INPP5F, IPO5, IRAG2, ITPR2, JAK2, KANK2, KCNA1, KCNG3, KLK3, KLKB1, KRT20, KRT77, KRTAP27-1, KRTAP3-1, LAMA2, LCMT1, LCP2, LEPROT, LGALS8, LILRA5, LIMD1, LIPA, LMO1, LPA, LPAR1, LRP1, LRRC8E, LRRTM1, LTA4H, LTBP2, LTBP4, MAP2K3, MAP2K7, MAP3K20, MAPK7, MAPK8, MARK2, MATR3, MAVS, MBL2, MBTPS1, MDFIC, MECOM, MEF2C, MEGF10, MEIS1, MIF, MKNK2, MLLT6, MMD, MMP13, MMP14, MMP28, MUC1, MYL5, NAA40, NADK, NDRG2, NDUFAF3, NDUFS6, NEDD8, NIPSNAP2, NNAT, NOS3, NPHP1, NPR3, NPY2R, NR2C2, NTRK2, NTRK3, NUP43, OGG1, OPN1LW, OR10K1, OR10Q1, OR10V1, OR1B1, OR4D5, OR6X1, OR7E24, OTC, P2RX7, PARN, PARP9, PAX1, PCDH8, PCLAF, PDCD4, PDCL3, PDE6B, PHIP, PIGA, PIGH, PIK3CD, PIK3CG, PIM1, PITPNM2, PITPNM3, PJA2, PKHD1, PLA2G4C, PLCB1, PLOD3, PLXNB3, PMAIP1, PMCH, PML, POR, PPARD, PPAT, PPIB, PPP1R26, PPP2R5A, PRKACA, PRKCE, PRTN3, PSMB6, PSMC5, PTAFR, PTGS2, PTPN18, PTPN2, PTPN22, PTPN6, PTPRJ, PUM1, PXDN, RAB7B, RAI14, RALGDS, RAP1A, RAPGEF1, RASAL1, RASD2, RENBP, REST, RGN, RGPD8, RGS2, RHBDL3, RHOA, RHOF, RIPK1, RIPOR2, RNF144B, RNF207, ROCK1, RPA3, RPS24, RPS25, RPS27A, SCP2, SDC1, SEMA3D, SEMA3E, SEMA3G, SERP1, SERPINA11, SERPINA5, SERPINE1, SERPINF1, SESN2, SFPQ, SFRP2, SH3PXD2B, SHANK3, SHISA6, SHISA8, SIRT1, SIX1, SLAMF8, SLC16A5, SLC30A1, SLC35B3, SLX1B, SMARCC1, SMG1, SNCA, SNX10, SOX15, SPARC, SRPK2, SS18L1, STAP1, STAT3, STING1, STK39, STOM, STX5, STXBP5L, STYXL1, SUMO1, SUPT4H1, SUZ12, SVIL, SYN1, SYS1, SYT1, TACSTD2, TAGLN3, TAOK3, TCAF2, TGFBR1, THBS1, THOC2, TLR4, TMOD4, TMSB4Y, TNFRSF10B, TNFRSF8, TNFSF4, TNNT2, TNPO2, TP53BP1, TPM2, TPX2, TRAF2, TRAF6, TRARG1, TRMT2B, TSC1, TSEN34, TSPO, TUBB, TUBB2B, TXN, USP33, USP49, VAV1, VPS13D, VPS26A, VPS4B, WBP2, WDR45B, WDR62, WNT10B, WNT3A, WNT5A, XPO1, ZC3H12A, ZDHHC20, ZFP36L1, ZMYND15, ZNF485, ZNF675, ZNF830, ZSCAN4
Column: bt-30-1-98-supple2.xlsx-GO_BP-Unnamed_312

Genes (433): ACHE, ACO1, ACTN2, ADAMTS9, AGAP5, AKT1, ANAPC5, ANLN, ANO3, ANXA3, AP1G1, AP3D1, APOBEC3G, APOE, APPL2, AREG, ARG1, ARHGAP29, ASAP1, ASCL1, ASIC5, ATOX1, ATP7A, ATRN, AURKB, AUTS2, AZIN1, AZU1, B4GALT1, BAG3, BAK1, BANF1, BCAN, BEND6, BLM, BMERB1, BMF, BMP4, BNIP3, BRK1, C1QTNF12, C21orf91, CAD, CALB2, CAPN2, CASP8, CASS4, CAV1, CCDC39, CCL19, CCR2, CD38, CD5, CD74, CDC25A, CDC42EP4, CDC5L, CDNF, CEP152, CFAP46, CFI, CHAC1, CHCHD10, CHMP3, CILP, CNTN2, COQ9, CORO1C, CPSF2, CRADD, CRLF2, CROCC, CROT, CUEDC2, CXCL1, CXCL12, CXCL3, CYB5R1, DBNL, DDB2, DECR2, DGUOK, DIAPH1, DLG2, DNAJA1, DRD3, DUSP22, DUSP8, EDA, EDN1, EDN2, EEF2K, EGF, EIF2AK2, EIF2AK4, EIF4EBP2, EIF5A2, ELANE, ELF3, ELK3, EMX1, ENG, ENPP1, EP300, EPHA5, EPHB1, EPN1, EPS8, EREG, ESR1, ETS1, EVI2B, F7, FASLG, FBXL12, FBXO11, FBXO39, FBXO7, FER, FERMT3, FEZ2, FGF21, FGFR1, FGFR2, FGR, FHOD3, FKBP1A, FKBP4, FLCN, FOXA1, FOXF2, FOXL2, FYN, FZD7, GABRA3, GAS6, GATA4, GBA1, GCFC2, GCG, GEMIN5, GLI2, GLP1R, GLS, GNA12, GNAO1, GNMT, GOPC, GPD1, GPR21, GPS1, GPX1, GRB2, GREM1, GRID2, GRIN2B, GRIP1, GSK3B, GZMB, H2BC3, HCLS1, HDAC1, HDAC2, HECW1, HERC4, HES5, HFM1, HMGB2, HPN, HS6ST2, HSD17B6, IFT88, IGL, IL11, IL12RB1, IL13, IL15, IL18R1, IL18RAP, IL2, IL21, IL7, INPP5D, INPP5J, INPPL1, IRF4, ISL1, ISYNA1, ITGA1, ITPR3, IWS1, JUN, KAT6B, KCNA2, KCTD17, KDM2B, KDR, KIF4B, KIRREL1, KLF5, KRTAP3-2, LAMA5, LAMP2, LATS1, LCE5A, LEP, LGALS1, LIN7C, LONP2, LPL, LRP4, LTA4H, LTC4S, LUM, LYN, MAGI2, MAP2K1, MAP2K6, MAP3K6, MAPK9, MAVS, MBTD1, MCTP1, MEF2C, MEF2D, MMP19, MOS, MOV10, MST1, MT3, MTCL1, MTSS1, MUC13, MUC2, MYH14, MYOF, MYOG, NBDY, NCAPD2, NDE1, NDFIP1, NEIL1, NID2, NLGN2, NLGN4X, NOC4L, NOM1, NOS2, NOTCH1, NPM1, NPY1R, NPY5R, NR4A2, NSD1, NTRK3, NUP155, NUP85, NWD2, OPRD1, OR13H1, OR5B17, OR6M1, OR6Q1, OR6X1, OR6Y1, OR7C2, OSBPL2, OTOP3, OTULIN, OXSR1, P2RX4, P2RY10, PAK1, PALLD, PAX2, PAXIP1, PBRM1, PCDH15, PCSK9, PDXDC1, PEBP1, PECAM1, PFKFB1, PFKFB4, PGBD1, PHB1, PHF23, PHLDB1, PHLPP1, PHPT1, PIAS4, PIGC, PIK3C2A, PIK3R1, PIK3R5, PIN1, PKD2, PLAUR, PLCH2, PML, POU4F2, PPARA, PPP1R15A, PPP4R4, PRKCA, PRKCH, PRKD2, PRNP, PRXL2C, PSAP, PSMB7, PSMC1, PSMD6, PSME1, PTBP1, PTGER4, PTGS2, PTPRS, PTTG1IP, PYGO2, RAB1A, RAB33B, RAB39A, RAET1G, RAF1, RAP1A, RAPGEF1, RAPGEF2, RCVRN, RERE, RFPL1, RGN, RGS3, RHBDD1, RHOC, RHOF, RIPK1, RND2, RPE65, RPS19, RPS25, RPS26, RPS3, RSAD2, S100B, SACK1H, SARDH, SCO1, SEC24C, SELENON, SEMA3G, SERPINA10, SFN, SH2B1, SHH, SIGLEC16, SIX3, SKA2, SLC16A4, SLC30A2, SLC35H1, SLC51A, SLC6A5, SLC6A9, SLC7A14, SLFN11, SMO, SNAI1, SNAP29, SPANXA1, SPARCL1, SPATA31A6, SPATA6, SPINK6, SPP1, STC1, STIL, STK3, STOM, STXBP6, SUMO1, SUPT5H, SURF4, SWI5, SYT17, SYT4, SYTL2, SZT2, TBC1D28, TBX20, TEAD2, TESPA1, TGFBR2, THBS1, THPO, THRSP, TIGD5, TMEM165, TMEM204, TMOD3, TNFRSF10A, TNFRSF12A, TNFSF4, TNFSF8, TP53, TPM1, TPM3, TRAF6, TRH, TRIAP1, TRMT9B, TRPA1, TRPC6, TYRO3, UBAC2, UCN, UGT1A8, ULBP3, UNC5B, UXT, VAV2, VPS13C, VPS25, WBP2, WDPCP, WDR33, WNT6, WRNIP1, XRCC3, YBX3, ZACN, ZC3H12A, ZFP57
Column: bt-30-1-98-supple2.xlsx-GO_BP-Unnamed_313

Genes (425): AAR2, ABCA1, ABCG4, ADAM9, ADCY4, AIF1, AKR1C1, AKR1C3, AKT1, ALB, AMELX, ANAPC15, ANAPC7, ANKRD6, ANXA2, APAF1, APOBEC1, ARG2, ARHGAP12, ARHGEF38, ARL2BP, ATAD5, ATN1, ATOH8, ATP1A4, ATP2A1, ATP2A3, ATP5F1B, ATP8A2, AURKB, AVP, AVPR1B, B2M, B4GALT1, BAG6, BAIAP2L1, BCL2, BIRC6, BMP6, BNIP3L, BST2, C7, CADM4, CALCA, CALD1, CALML5, CASP9, CAV3, CCL2, CCL21, CCR2, CD177, CD244, CD2AP, CD59, CD6, CD74, CDC42, CELF4, CEMIP, CENPS, CERS2, CHMP2B, CLIP1, CLK4, CLOCK, CNOT6, COG3, COMMD9, COPS3, CXCL10, CYFIP1, DDB1, DEFA1B, DEFB132, DGAT2, DGKI, DHX37, DISP1, DLG1, DLG3, DPAGT1, DTNBP1, DUSP9, DYM, DYRK2, EDN3, EGFR, ELF4, ENDOG, ENHO, ENPP1, EPHA3, EPHB2, EPHX2, ERBB2, ERCC4, ESRRA, FANCA, FBXL12, FBXL3, FBXO31, FES, FEZ1, FGF19, FGF21, FGFR3, FGFR4, FHL2, FKBP15, FN1, FTSJ3, FZD2, FZD9, GABRA4, GABRR3, GCK, GCNT2, GEN1, GGH, GHSR, GLA, GLI3, GLUD1, GNA15, GNAS, GP6, GPAM, GPC1, GPER1, GPI, GPLD1, GPS2, GPX4, GRB10, GRID2, GRN, GSN, GSTP1, GTSE1, H1-5, H1-6, H2BC18, HAUS6, HCLS1, HDAC1, HDAC2, HDAC3, HECW1, HEG1, HEXB, HOOK2, HRAS, HSPB1, HSPB8, HTRA4, HYDIN, IFI16, IFI6, IFT52, IGF1R, IGF2R, IGLL1, IKZF3, IL12RB2, IL13, IL16, IL1B, IL20RA, IL21, IL27RA, IL2RA, IL7R, IQGAP1, IRAK1, IRGM, ISG15, ITGAL, JAK2, JARID2, KARS1, KBTBD7, KCNA3, KIF14, KRTAP15-1, KRTAP5-9, KRTAP9-2, LAMB1, LAMB4, LAMTOR2, LCE3A, LCP1, LEPR, LIMCH1, LMAN1, LMOD3, LOXL3, LRP1, LRP5, LRRC7, LRTOMT, LTF, LYN, MAGEL2, MAP1S, MAP2K1, MAP3K13, MAPK13, MAPK8IP2, MAS1, MCFD2, MECOM, MEIS1, METTL16, MKKS, MMRN2, MOB2, MOV10, MOV10L1, MRAP, MSX2, MTR, MUC3A, MUC4, MUL1, MYCBP2, MYH10, NAA60, NCAPG, NCBP2, NCK2, NDRG4, NEDD4, NEO1, NINL, NIPAL4, NLGN2, NOD2, NOS1AP, NOTCH1, NOTCH4, NR1D1, NSMCE2, NUAK1, NUDT18, ONECUT1, OPRK1, OR10G4, OR5B21, OR6K3, OR6M1, OR7A5, OR9I1, ORMDL2, P2RX7, PAFAH1B1, PAN3, PAX5, PAX7, PBLD, PCID2, PDPK1, PDXP, PFKFB2, PFKL, PICALM, PIGF, PIK3C2B, PIK3CB, PIK3R2, PIMREG, PITX2, PKD2L1, PKIA, PKLR, PLA2G7, PLEK, PLIN5, POU4F3, PPARG, PPFIA1, PPP1R12B, PPP3CC, PPP5C, PRELID3B, PRNP, PROX1, PSEN1, PSG1, PSMB8, PSMC2, PSMC6, PSME2, PSPN, PTCD2, PTGS2, PTPN3, PTPRC, PTTG1, PYCARD, PYGO1, RAB25, RAB3A, RAP1B, RARA, RBM11, RBM24, RBPMS2, RGMA, RGPD6, RGS4, RHOQ, RIMBP3B, RIPOR2, RND2, RND3, RNF43, ROBO1, ROR2, RPE, RPL14, RPL23, RPS26, RPS27, RPS6KB1, RTN4, SAMD4B, SART1, SCAI, SDC4, SDCBP, SEMA5A, SEMA7A, SERPINB4, SH3BP4, SHH, SHROOM2, SIM2, SLC11A2, SLC16A3, SLC25A5, SLC30A3, SLC4A5, SLC6A2, SLC6A3, SLFN11, SMPD3, SNX1, SOCS7, SOD1, SPATA31D4, SPIRE1, SPIRE2, SPPL2C, SPTBN5, SPX, SRGAP2B, SRI, STAP1, STATH, STEAP2, STK39, STX2, SUDS3, SULT1C4, SUV39H1, SVIP, SYK, SYP, TAC1, TAS2R42, TBC1D4, TBX1, TBX18, TCAF1, TET1, TET3, THBS1, THBS2, THRA, TIA1, TIMP3, TLR9, TM7SF2, TMEM131L, TMOD2, TMSB10, TNFSF10, TNFSF4, TPM4, TRAPPC2L, TREM2, TRIL, TRIM24, TRIM32, TRIM67, TRNP1, TRPM2, TSC1, TTC19, TWSG1, TYROBP, UBL4B, UGT1A1, UGT1A7, ULBP2, UNC13A, UNC13D, USP17L8, USP44, USP7, UTRN, VKORC1, VNN1, VPS29, VTN, WAS, WFDC1, WNT7A, ZDHHC24, ZEB2, ZMYND8, ZNF16, ZNF281, ZW10
Column: bt-30-1-98-supple2.xlsx-GO_BP-Unnamed_314

Genes (417): ABAT, ABCD3, ACE, ACOD1, ACSF2, ACTL6A, ADA2, ADAM17, ADAM9, ADTRP, AGO3, AGT, AKR1B15, AKT1, ANK3, ANXA4, AP3D1, APP, AQP1, ARF4, ARRB1, ATAD1, ATG13, ATOH1, ATP1A1, ATP1B1, ATP2B1, ATP2C2, ATP5ME, ATXN2, AVPR2, AXL, AZU1, BAX, BCAS3, BCL11B, BDH1, BIRC7, BLOC1S4, BMF, BMP4, BMP7, BNIP3L, BOK, BUB3, C1QBP, CAB39, CAPRIN1, CAPZA3, CASTOR2, CAT, CBFA2T2, CCN1, CCN3, CCR2, CD274, CD36, CD4, CD40, CD83, CDC25A, CDC27, CDC6, CEACAM1, CEP131, CEP97, CFAP100, CFAP46, CHCHD3, CITED1, CLEC1B, CLOCK, COQ3, CX3CL1, CXCL16, CXCL2, DAAM1, DAZ3, DDIT3, DDR2, DDX21, DERL3, DGAT2, DHRS7C, DHX37, DHX9, DLG2, DLG4, DNAH1, DNAJA3, DNAL1, DOCK5, DOK6, DOLK, DPEP3, DTL, DVL1, DYRK3, EDNRA, EGR1, EIF2AK4, ELANE, ELF5, ELK4, EMP2, EP300, EPHA2, EPHA5, EPN1, EPO, EPS8L1, ERBB3, ERCC6, ERRFI1, ESR1, ETS1, EXOSC6, EYA1, FAM162A, FANCD2, FBXO30, FBXO7, FGF1, FGF19, FGFR2, FGR, FKBP1B, FKBP6, FLT1, FLVCR1, FOXA2, FOXC1, FOXO1, FOXP3, FUZ, FZD1, GAB1, GAPT, GATA1, GCG, GDF1, GDPD5, GHSR, GJA5, GLUD2, GLUL, GNAI2, GNAT1, GPC3, GPLD1, GPR150, GPSM2, GRB14, GRB7, GRIN1, GRM1, GRN, GSTP1, H2AX, H4C15, HCLS1, HCN1, HCRT, HDAC2, HEG1, HEY1, HIF1A, HINFP, HIPK1, HOXA3, HSP90AA1, HSP90B1, IFIH1, IFT20, IGFBP4, IL10, IL13, IL13RA2, IL18, IL1B, IL1RAP, IL38, IL4, INPP5K, INS, INSIG2, IRAK2, IRF2BP1, IRGM, IRS2, ISY1, ITGA11, ITGA8, ITGAM, JAZF1, JUN, KCNA4, KCNA5, KCNE4, KCNT1, KDM1A, KDM4A, KIF22, KLF10, KLK7, KRAS, KRT1, KRTAP9-3, LAMB2, LCE3B, LCMT1, LEP, LGALS8, LONP1, LOX, LPAR1, LPO, LTA, LTF, LYN, MAEL, MAP3K5, MAP4K4, MAPK9, MAX, MCIDAS, MED1, MED12, MEIOC, MINAR1, MKS1, MMP14, MT3, MTA3, MTMR3, MUC4, MYCBP2, MYO1C, NAF1, NANOS2, NBL1, NDE1, NDEL1, NDRG4, NECAB2, NKD1, NLGN3, NLK, NMUR2, NPNT, NPPA, NR1H4, NR2E1, NRGN, NRP1, NUP62, NUP93, OAZ3, OBSL1, OGFOD1, OPRM1, OR10G4, OR10G7, OR10J4, OR5A2, OR9Q1, OXSR1, P2RY13, P2RY4, PADI4, PAK2, PAK3, PARD3, PARP6, PAX6, PCBP3, PCGF6, PCSK9, PDGFB, PDP1, PDSS2, PDX1, PEBP1, PFKM, PGLYRP4, PHGDH, PIGH, PIK3C2G, PIK3CA, PIK3CG, PJA2, PKD1, POT1, POTEI, POU3F2, PPARD, PPP1R8, PRAME, PRMT1, PRNP, PSEN1, PSMB9, PSMC3, PSMD1, PTAFR, PTPN11, PTPN4, PWP2, RAB5A, RAB7A, RAP2A, RAPGEF1, RASD2, RBM22, RBP4, RELA, RGN, RGPD2, RGS17, RGS7, RGS9, RHOG, RIC3, RIPK2, ROR1, RPS27, RPS27A, RPS3, RPTOR, RTN4, SAXO6, SCG3, SCGB1A1, SDCBP, SDF2, SEMA6D, SERPINE2, SETD6, SH3RF1, SHANK3, SHARPIN, SIRT2, SIX1, SLAMF8, SLC16A1, SLC17A5, SLC30A10, SLC30A4, SLC6A17, SLC6A5, SMARCAD1, SMURF1, SMYD3, SORL1, SORT1, SOX8, SPATA31A7, SPATA31D3, SPDL1, SPHK1, STC1, STRA6, STRADA, STRN3, SULT1B1, SVIL, SYNJ2BP, SYNPO2L, SYT12, SYT4, TACR2, TAF11, TAF7L, TBC1D30, TBX21, TBXT, TCF7L1, THTPA, TIAM1, TIMM29, TIPE2, TMEM201, TMSB15B, TNF, TNFAIP8, TNMD, TRAPPC9, TRPV2, TRPV5, TSC1, TSC2, TSLIG2, TYMS, UBASH3A, UBB, UBE2R2, UBQLN4, UGT1A9, ULBP1, ULBP2, USP17L7, USP50, VAV1, VIP, WBP2NL, WDR82, WIPF1, WNT5A, WNT7B, XCL1, XRCC6, ZBTB17, ZDHHC23, ZFYVE16, ZMYND8, ZNF365, ZPR1
Column: bt-30-1-98-supple2.xlsx-GO_BP-Unnamed_315

Paper: PMC8724844 (part 88 of 138)
